Paper: PMC10709330
Source: Rummagene, which extracts columns of genes from supplementary tables. Genes are given as human symbols even where the study used another organism, and not in the table's order.

Column: 41598_2023_48448_MOESM1_ESM.xlsx-top_50_altered_gene_list_TA_10u-NAME
Caption: The genes that were altered dramatically (P values < 0.05 and log2fold changes > **1**)  Supplementary Information 1
Genes (187): CPEB1, PRR15, DNAJC6, SERINC5, SYTL2, ABCC3, C5AR2, GLUL, ADAMTS5, DRP2, KLF9, NNMT, CHST7, ANGPT1, IRAK2, ADRA1B, MT2A, SCNN1A, IER3, NRIP3, GCNT1, ITGA10, NRCAM, OMD, HECW2, ANKRD1, PDE4B, SORT1, COL8A1, IMPA2, CRACR2B, FNBP1L, C5AR1, NKAIN2, ARHGEF19, GAS1, CCDC74A, PDZRN3, PLXNB1, GPR68, FGD4, SVEP1, GK5, LDB2, TYMP, NR2F1, CCN2, IL16, GEM, TM4SF1, THBD, KRTAP2-3, TNS2, DBP, ARHGAP28, DACT3, ACP7, MMP15, BMAL2, ADGRL4, PDGFD, KIT, NHSL2, APOB, ATP8A1, RAP2B, TIPE3, EVI2A, TRNP1, CHST2, FPR1, DCBLD2, SH3RF3, STRIP2, TSC22D3, PPP1R14A, APOLD1, ANGPTL4, TRIM6, CCDC68, PKIA, SOX9, WNT16, SORBS2, ADTRP, MT1X, ITGA5, SRPX, SAMD12, PER1, TCEAL4, SLC26A6, CBR3, ADGRG1, PLCXD2, ARSI, CPM, THBS1, APCDD1, PLXNA2, STARD8, PHLDA1, KLHL13, FZD8, SHISA9, ARHGAP22, FBN2, LAMA2, MAMLD1, FRMD5, PAK3, PTX3, TIMP4, PKP1, ERRFI1, LPXN, KY, DUSP1, IRS2, SLC9A7, E2F7, TMEM35A, C12orf56, LMCD1, CORIN, ANGPTL2, BDKRB2, KCNK6, PTK2B, MMP16, RASSF9, CCN3, SLC4A8, IGF2, SOCS1, GAS2L3, SLC46A3, PLSCR4, IKZF2, S100A2, CEP170, GADD45B, NEXN, PLCH2, ZBTB16, CEBPD, HS3ST1, RAD54B, OLAH, PLEKHG4, IFIT1, HAS2, KCNN4, ADAM12, NEFM, MAOA, ERMN, RGMB, SLC38A4, STON1, CNIH3, GPER1, ABCC4, NET1, TSLP, C11orf87, DTX4, SIX1, PRDM8, ETV1, SEMA3A, IRAK3, POU2F2, MATN2, NRG1, PTGER2, FAM43A, CLDN4, FKBP5, IGF2BP3, ABCC9, WFDC1, SEC14L2, LYPD1, MYBL1, RPS6KA5, BMP6
